Paper: PMC7868066
Gene lists read by software from the paper's tables and supplementary files (Rummagene). Names were converted to human gene symbols, whatever the organism studied; row order is not kept.

Column: peerj-09-10776-s006.docx-1-Gene_symbol
Caption: the 800 target miRNA in the screen, 26 miRNAs were expressed in all samples (**Fig. S1**)  Supplemental DataFigure S1: Number of baseline miRNAs from plasma of T2DM subjects. The numbers of baseline miRNAs are depicted on the y-axis and number of counts on the X-axis. The most miRNA counts are around 10–50.Figure S2: miR-451 expression in subjects receiving placebo control (n = 8). The plot represents relative expression of miR-451a as validated by qRT-PCR using the cel-miR-39 spike-in control as a reference gene. Data is from eight subjects from a randomized, placebo controlled, crossover design study as has been reported recently (Chuangchot et al., 2020), who have received placebo daily for six weeks and were also investigated for miR-451a expression at the pre-and post-placebo supplementation. There was no significant difference after placebo supplementation (p = 0.308).Table S1 : List of abundant plasma microRNAs at baseline of T2DM subjectsTable S2 : Common validated target genes of miR-451a involved in biological processesTable S3 : Characteristics of the participants at the pre-and post-vitamin C and placebo supplementation timepoints  Click here for additional data file
Genes (19): LPAR1, BCL2, MYC, BMI1, PRKAA1, CAB39, RAB14, BRAF, MMP9, STK11, PIK3R1, AKT1, IKBKB, ATF2, GNAQ, PCGF5, GFPT1, MMP2, IL6R
